Paper: PMC12673795 (part 6 of 7)
Source: Rummagene, which extracts columns of genes from supplementary tables. Genes are given as human symbols even where the study used another organism, and not in the table's order.

Column: 12967_2025_7353_MOESM1_ESM.xlsx-TABLE_S12-Table_S12_SMR_Analysis_Results_of_eQTLs_and_DR
Genes (839): C19orf84 CADM2 BCAT1 UBTD2 BEST4 RRP36 TEFM TLR5 KRT73 RASD1 ERLIN1 SF3B3 NCOR1 FIGNL1 PRKCE MRPL21 AJAP1 BCL2L13 ZNF853 POLR1D SUOX SERPINB8 CHI3L1 KXD1 RPS20 FGD4 EPHA4 CLEC2D EBPL TMEM259 PTPMT1 SLC22A15 NEURL1B DHX37 ARHGEF35 REM2 POLI SPPL3 SHE ADD1 TMEM106A LPAR5 NECAP1 COPS7B ITSN2 GINS2 IL10RA RGS18 CHMP2B ARRDC1 SLC25A27 GPR183 SLC7A5 MTRR AARSD1 APC2 PRSS21 UBQLNL CCDC149 CSE1L RPS8 TRADD UROS MAP4 TMCO1 CD3G NOL3 COPZ2 INO80C TBL3 IRF1 CPNE8 CCAR2 NUSAP1 SFXN1 GFM2 SLC35A5 HECTD3 MAPK8IP1 PLEKHA2 DPEP3 ANKRD46 KRT72 CNPPD1 RNF145 ERBB3 ASXL1 UGT2B28 SPSB1 NEK3 C2orf42 UFSP1 NUP85 PTK7 GPR141 LY9 HSD17B12 SSBP4 C5orf34 TPPP SPATC1 SIM2 PPP2R5B ECHS1 GALNT1 LRP1 ARHGAP32 CDK5R1 SPAG7 LAX1 TEK VASP SANBR KAT2A THAP5 JOSD2 TECPR1 MCMBP MCOLN2 TCP11L1 BACH2 KCNJ11 CDKAL1 PHKB SLC1A7 RAB34 CTSH ISCA1 CCNE2 LAMC1 ZFAND4 PYHIN1 BRMS1 TIA1 ZNF235 LMNA MGAT3 AMFR ATF7IP MLLT1 IPO7 PPIP5K2 CDKN2D EIF2B1 CHAC2 SEMA3A UBL3 ACTR1A PGBD4 DOCK4 SOAT2 HELZ WAC UNC13B EVA1B CDIP1 C14orf93 CNKSR3 EXOSC10 ZNF776 EOGT SLC25A23 NAAA ECT2L GAMT ZNF800 HROB ERAL1 RAB30 CCT6B GALNT6 YES1 CR2 USP14 INKA2 SPATA2L SLCO4C1 PARD6A CPSF4 DDX43 FLYWCH2 IL6R STX1A PDE4A RDH11 ZNF79 AQP9 UMAD1 KIAA0040 BTG2 HMOX2 SARNP ARHGEF3 EHMT2 CYC1 CYP11A1 CLEC18C SNUPN G2E3 ASB16 CCDC59 ZMAT5 NFATC3 ITPKA FBXO25 VPS36 EFCAB5 ADAM29 KCNH3 EIF5A ABCC2 KLHL9 LRRC47 TP53INP1 BRI3 ZNF446 DPP7 RNF130 SGK1 CDK13 TMEM141 SNED1 CA8 TYK2 XPC DHRS13 CXCL9 ZSWIM7 ELOF1 ANO9 NLRP4 HLCS TIGIT NFKBIE ELOVL1 SELENOK NTN5 DDX1 TIMP3 COL4A1 YRDC FUT8 MED6 TOX4 CAPN12 SPIRE1 CLEC18A PLAA DZIP3 FBXO21 ELAC1 NBR1 PPP2R5D RPE SMAP2 TRPV4 STAT5A ZNF276 ZNF655 APMAP MAP2 EPC1 ANKLE2 ASCC3 DNAH11 LAPTM5 LAMTOR2 MSRB3 RFC2 PRICKLE1 GATD3 TNK2 ALG11 NMT2 THAP12 AXIN1 NANP KDM7A ATAD5 RAD23B VPS50 TRIM46 MDFIC UCP2 P3H4 MGST2 ZNF891 NR4A2 ARPC1A MAP3K9 TRAF3 AIDA IVNS1ABP SKIL KCNE1 TSNAXIP1 SAMD9L C3AR1 ZNF425 PICK1 GPAA1 EMG1 LCAT TRIM8 USP13 RCN1 ASF1B ARMH2 SLAMF7 IER3IP1 CLIP2 ST3GAL1 HNF1A TMUB2 PPP1R13B BAIAP3 KDM2B KCNJ12 SMG8 ERCC6L2 DNAJB13 STK11 LONP2 PBRM1 CKM PABPC1L WARS1 KLRG1 DNAJC25 TFCP2 AGMO WNK1 ACIN1 VPS37C GNS DDX19B SLC5A5 GTPBP8 C14orf119 SOX12 USP47 AP1S1 MTX1 TMED2 NAB2 F2RL3 KPNB1 ZNF814 CPT1C DSTYK OTUD3 NEK8 CLDN10 SLC12A4 NINL BTRC GIN1 SERPINB6 DHX16 PAIP1 CORO6 OAS3 PMPCB CCDC88B RASAL1 RNF19A ZNF430 KIAA0586 GATA6 BCAR3 METTL3 ATP13A1 AANAT CKAP2 ZNF671 USP38 PLXNB1 UBTF BCCIP ERLEC1 KPNA3 MRPL33 PICALM KLHL26 EXTL2 KDM5A ZFAND3 POGLUT1 SHARPIN FAM222B KRT74 XPNPEP1 SIGLEC7 MANBA TSPOAP1 SPACA6 CEP76 PEDS1 SEC16A NGDN KRT23 USP48 H2BC15 HMGCR THAP8 SMARCAL1 UGT2B11 HNMT PLEKHA3 PLEKHO2 UGP2 GDF11 TUSC1 MAN2C1 RNASE6 NPPA CDH2 DDIAS ZMYM2 HSPE1 TMEM192 CHD7 CENPW PURB TMEM80 STOML1 MTNAP1 MBOAT7 APOL1 PSMD11 NSMCE3 RHOBTB1 DYRK4 CLASRP TENT4B TRABD FARP2 THBS1 SRRM5 ARHGAP33 NFIA IRS1 DPH7 TNFAIP2 MAN1B1 KCTD11 UBE2O PM20D2 WDR97 ZC3H6 FERMT3 SLC44A1 YWHAZ BIN3 PVRIG RCL1 INTS11 SEPTIN9 VDAC2 LSM12 CCDC116 RIN1 NF1 TMBIM6 KDM4B SMAD4 C1QTNF6 ABHD15 RASA3 BLOC1S3 INSIG2 ZKSCAN2 MARK4 STYX BECN1 GRK7 RFFL BLMH ZNF615 SMIM43 SHISA4 DFFB FBXO36 BIK GHITM RET STX5 ZFPM1 CUL9 IFITM5 GLI4 SNRPD2 VIRMA PLEKHG3 PRR14 SSNA1 ANKRD42 SAMD8 CD34 ITGB7 GIMAP5 PIBF1 NPTX2 U2AF1L4 MYT1L CIB3 OLIG1 DGKQ EEPD1 ENTPD5 IGFLR1 RAB37 GTF2H2 TMED4 TIFA PUS10 KYAT3 RELB ITLN2 ARL5B CDPF1 NAGA KLHL29 PLCB2 EBF1 RAPSN IPO4 ZNF587B MGRN1 SCN3A AFAP1L2 SOCS6 SKA2 ANKDD1A NFKB1 LRPAP1 LRRC43 SIGLEC9 SIN3A SEC14L3 PPP4R1 CEP104 SHROOM1 TRMU TSPAN3 RNF220 SLC4A1 SLC67A2 KLK14 DEPTOR SLC2A11 ADORA2B OASL PLAGL2 PEX11A FAM193A TAF13 NPEPPS CCDC154 AKAP11 RBM27 FOXJ2 PLIN1 KLF4 UBE2L3 SLC19A2 PRAM1 COMTD1 TTC19 LGALS9C FBXO5 MANEAL ROGDI SERP2 PYGB PGGHG ZBTB35 EIF2AK1 CD63 MRPS33 CCNYL1 STAT5B FNBP4 PITRM1 SDAD1 NAV2 SKP1 USF1 C1S TMEM158 IFNG TINCR RAB8A ZNF443 POMZP3 PDGFB SLC25A46 TLCD1 PGF GTSF1L CMKLR1 OAS1 THAP3 C6orf47 RPS9 FAM120A ATP5F1E PGAM5 XRCC1 ATP1B2 TIAM2 PGAP3 SPINK8 ZNF134 CCDC92 ST3GAL6 SIRPB1 TMEM167B CCDC77 RNF43 NKPD1 CD226 SPATA1 NNT SOX8 SLC29A1 SERPINB10 SRSF12 ATG3 ACSF3 NBPF4 TMED1 SMIM30 ZNF26 GRINA COPZ1 SRFBP1 CCT8 RPL12 SLC29A2 ZSWIM5 PPP6R1 TTC39C DUS4L REL KCTD6 SAYSD1 CHST12 RPL21 GIGYF1 SIAH1 B3GNT5 DUS2 CHEK1 EXD2 INPP5B SPEN ZFP64 CNKSR1 SUPV3L1 PHETA2 ACADM KRTCAP2 SCAF8 RPL32 RNF168 WBP11 SPECC1 BRD7 DNTT PDAP1 RERE ARHGEF18 APAF1 MRPS25 ROCK1 XXYLT1 TSEN54 VWCE AUTS2 SPAG9 NLRP3 GLCE C1RL CAMK4 ARPC1B POLG KCNN3 FAM241A CRYBG2 HTRA2 ACAP1 ZNF227 RGS6 RUNDC1 SP2 PILRB CERK PRDM4 ZBTB3 VNN1 TBCK UBALD2 ACD CPT1A PRSS22 SMDT1 ANGEL1 PEX1 SLC23A3 HRH1 MEIS3 HDDC3 UQCRQ MYBPC3 TSEN34 PPP2CA GLO1 RAMP3 ALPK3 ACADS CTBS INSC TMT1B MICOS10 PTK2 VPS33B RAVER2 HMGN3 TNFRSF10A ECHDC3 CORO7 SCRIB TFPI WDR20 KEAP1 TNRC6B NIT2 SIRPD C12orf43 CCDC200 EHMT1 RMI2 EMC7 RAP1A PROCA1 ZNF654 PDPR ANKMY2 RAB27B GNB5 PLPP3 PRIMPOL ZNF217 N4BP2L2 GIMAP7 SLC17A5 CENPE C19orf38 IKZF3 SLC27A4 LAT2 TREM1 C10orf105 TAF6L MAP3K5 CCDC167 JAG1 ZNF101 TMA7B C12orf60 CUL7 RPP30 PEX13 INPP5E DEPDC7 C1orf122 ZBTB39 ZNF773 TBC1D30 SPACDR FKBP7 CXCL10 ZNF532 CRLF3 KLF7 TEX101 BRD9 MAF1 SAR1B PWP1 TTC9 STOM ERICH1 CBFB CISD2 GPR65 CHD4 MTF1 KIF16B COG4 EIF2D SIPA1 DNAJC5 PSIP1 LNP1 ZNF783 FSCN1 TM9SF2 ZNF100 MYCL LRRFIP2 ADCY7 PTDSS2 PRADC1 HHAT NFATC2 SAAL1 TREML4 F11R NIF3L1 DDX28 CDH1 CHAF1A SMIM29 ATP8B1 OXR1 IGHMBP2 PPIL3 CHRNB2 COQ2 DHX32 COA4 ALS2 FUBP3 KLHL5 HMG20A DOK6 GAN

Column: 12967_2025_7353_MOESM1_ESM.xlsx-TABLE_S12-Unnamed_2
Genes (842): N4BP2L2 MGRN1 PEX1 TSPAN3 INPP5E IVNS1ABP ZNF227 FERMT3 PTDSS2 LONP2 SPINK8 MAN2C1 CYP2D7 LAT2 NAGA CUL7 SLC29A2 EHMT2 SPATC1 UGP2 DFFB MAP2 POLR1D CPT1A TBCK EIF2AK1 SMDT1 SLCO4C1 NINL NAV2 BAIAP3 F11R DZIP3 GPAA1 OASL STAT5B PRADC1 CBFB CHST12 ZNF425 SLC35A5 MTX1 CYC1 RASD1 MDFIC GTPBP8 C1S KLHL29 HRH1 SEPTIN9 DEPDC7 ITPKA LY9 DHX32 SPAG7 SSBP4 RUNDC1 PLEKHO2 SIGLEC9 CDIP1 SLAMF7 POMZP3 XXYLT1 PPIL3 CR2 ACAP1 PPP2R5D MANBA SKIL AIDA PTK7 ECT2L LAPTM5 SMIM30 SPSB1 FBXO21 REL PRSS21 TNFRSF10A SERPINB6 EHMT1 NUP85 KCNE1 FAM193A HNF1A IPO7 NNT SCRIB TTC39C ZFPM1 TFPI BTG2 ZBTB35 ARHGEF3 LMNA MICOS10 KCTD11 ZFAND4 DHX16 INTS11 SGK1 MAP3K5 NEK8 CADM2 CPSF4 WDR20 ADD1 INSIG2 MTF1 ZNF446 MTNAP1 PURB ASCC3 CERK TNFAIP2 GNS NKPD1 FBXO25 CORO7 SKP1 SLC27A4 DHX37 SLC29A1 KLHL9 NIF3L1 SAYSD1 WBP11 STAT5A STX1A VNN1 NEURL1B THAP8 NTN5 RET IGFLR1 STK11 OXR1 UBTD2 ECHS1 SLC1A7 ARMH2 PLIN1 ARHGEF18 GAN SHROOM1 BIK PDGFB KLK14 JOSD2 TMEM141 EBPL PSMD11 ACADM UGT2B28 HROB HMGCR SHARPIN DDX1 ZFP64 BRI3 INPP5B EEPD1 CNKSR3 C12orf43 PICK1 CRYBG2 ZC3H6 ACD DUS4L PARD6A SKA2 RAVER2 RDH11 EXTL2 ATP5F1E C14orf119 LAMC1 SERPINB10 SIM2 IRF1 KRT72 EIF5A CENPW TMEM259 RNF19A CUL9 USP14 TNRC6B KLRG1 UGT2B11 U2AF1L4 BCCIP PLEKHA2 TTC19 BCAT1 ATAD5 EPHA4 ZNF776 EIF2D SIPA1 C10orf105 IPO4 ANKDD1A KYAT3 KRT23 SMG8 HLCS EVA1B LCAT VIRMA PHETA2 CXCL10 TMEM106A NSMCE3 HDDC3 DEPTOR PPP4R1 SPACDR MARK4 CCDC200 ALS2 ZNF853 ANKRD46 MYT1L CDK13 SELENOK TRPV4 SPACA6 CHD7 MRPS25 MRPL21 KLHL5 F2RL3 P3H4 ZNF654 ZNF587B SLC17A5 TFCP2 USP47 CKM TIGIT CCDC92 RFC2 ELOVL1 SPECC1 MAPK8IP1 UFSP1 NOL3 OAS3 SAR1B SPPL3 GTF2H2 MTRR RAB8A TUSC1 PEX11A G2E3 CD3G PRKCE POLG SNED1 UBQLNL MBOAT7 NFKB1 PDE4A ABCC2 TOX4 CIB3 NECAP1 ERCC6L2 ZNF671 KDM4B COPS7B TSPOAP1 GRK7 RGS6 SRFBP1 PPP6R1 FLYWCH2 SIAH1 SRRM5 TENT4B SPEN OAS1 TECPR1 FARP2 TIMP3 FBXO36 PGGHG SMAD4 VPS33B CLEC18A CEP104 DDX43 PM20D2 SMARCAL1 USP38 RELB POLI REM2 DDX19B SHISA4 CRLF3 C2orf42 UMAD1 CDK5R1 HELZ TREM1 ZNF79 PPP2R5B C12orf60 ZBTB3 BCL2L13 OLIG1 ERICH1 THAP3 UQCRQ RMI2 CCDC167 SPAG9 IKZF3 RAB27B SF3B3 DOCK4 METTL3 PAIP1 MAP3K9 SEC16A SNRPD2 SFXN1 CHAC2 RPL12 SIN3A RNASE6 RNF130 SMIM43 NF1 CKAP2 ZFAND3 LNP1 BEST4 XPC BORCS8-MEF2B VPS50 ZNF276 USP13 ZNF814 KCNJ11 GDF11 STOML1 RPS8 TRIM46 COPZ1 SAMD8 ANGEL1 TEX101 PDPR LRRFIP2 BLMH RHOBTB1 CLASRP GIN1 EXOSC10 MRPL33 DNAJB13 COL4A1 BACH2 LGALS9C RAPSN CCT6B CCDC88B FAM241A NCOR1 UBE2L3 NMT2 ECHDC3 CPT1C ASF1B CPNE8 COPZ2 RERE FGD4 FAM222B TRADD PEX13 DUS2 DPEP3 C14orf93 ZNF134 NLRP3 PIBF1 THBS1 COG4 ERLEC1 BECN1 TIAM2 MCMBP TAF13 CISD2 CMKLR1 TMA7B KDM7A CDH1 GLCE H2BC15 C3AR1 ZMYM2 KIF16B PWP1 NAAA SRSF12 KPNB1 CCAR2 SOX8 ZNF891 ZNF235 KLHL26 SUOX INKA2 EBF1 SLC23A3 ELAC1 POGLUT1 GPR65 DDX28 XPNPEP1 SPATA2L ATP8B1 BCAR3 ZNF100 CCDC77 TREML4 EMC7 EMG1 RPE CDPF1 CDKAL1 SP2 RRP36 KRT74 MED6 PSIP1 AARSD1 GLO1 UNC13B NAB2 KAT2A PLPP3 EIF2B1 RGS18 HTRA2 IL10RA GLI4 KIAA0040 GIGYF1 MCOLN2 IER3IP1 YES1 TMEM167B CCDC116 PTPMT1 RPL32 TPPP VASP SEMA3A KCTD6 LAMTOR2 PPIP5K2 FIGNL1 ZBTB39 DSTYK RPP30 PLEKHA3 PRIMPOL KPNA3 EFCAB5 BRD9 ATF7IP RIN1 TMEM192 SLC5A5 MAF1 FUBP3 TM9SF2 LSM12 SARNP SLC25A27 TP53INP1 CLDN10 UCP2 AGMO RASAL1 C6orf47 NFKBIE SLC12A4 THAP5 YRDC ZNF783 PITRM1 ZKSCAN2 UBE2O KDM5A SUPV3L1 HSD17B12 PUS10 ARRDC1 TAF6L CYP11A1 CSE1L RAD23B SAAL1 OTUD3 DHRS13 LPAR5 ARL5B RCL1 DNAH11 ASB16 FAM120A ACSF3 COQ2 MANEAL TMED4 CD63 DNAJC25 MSRB3 APAF1 SLC19A2 CORO6 SNUPN ZNF26 ZNF655 PROCA1 HNMT GIMAP5 TMEM80 HMGN3 TTC9 FSCN1 MLLT1 ERAL1 ANO9 RBM27 TMED2 SOCS6 GRINA ISCA1 PLAA KRT73 RNF43 TRABD DDIAS TMEM158 ADAM29 ARHGAP32 PRDM4 DPP7 ITLN2 COMTD1 GATD3 CLIP2 FOXJ2 FBXO5 ADCY7 NFATC2 NPEPPS CHI3L1 NBPF4 PLXNB1 GINS2 MYCL PDAP1 CAPN12 MRPS33 KXD1 HHAT TMBIM6 CCDC59 CTBS NLRP4 ALG11 NPPA AJAP1 MGST2 DNTT PICALM AXIN1 SDAD1 ZSWIM7 THAP12 ACIN1 BLOC1S3 FUT8 ABHD15 STOM ARPC1B SIGLEC7 GNB5 PLEKHG3 KCNJ12 SLC4A1 ZNF615 GFM2 ZNF430 APC2 GALNT6 TMED1 IL6R SOX12 PMS2 SLC22A15 GALNT1 HMOX2 ZNF773 YWHAZ EXD2 C1QTNF6 MYBPC3 AUTS2 UBALD2 WDR97 RAMP3 AANAT FKBP7 ZSWIM5 DYRK4 TYK2 SIRPD SLC25A46 ELOF1 CCDC154 ZNF217 TSNAXIP1 GTSF1L RFFL PRSS22 USF1 PEDS1 NGDN PMPCB HSPE1 SERPINB8 C19orf84 DNAJC5 TRIM8 ROGDI ALPK3 ACADS CEP76 APOL1 TIFA SLC2A11 TINCR PLCB2 CHAF1A NFIA VDAC2 GPR183 RAB30 TCP11L1 CA8 ST3GAL1 TEFM C5orf34 LRPAP1 SANBR CDH2 GAMT ANKRD42 PRAM1 RPL21 TLCD1 ANKLE2 BIN3 DGKQ GPR141 LRP1 HECTD3 AMFR TSEN34 AFAP1L2 SLC25A23 C1orf122 TMUB2 COA4 AQP9 SPATA1 CCT8 JAG1 RCN1 GATA6 KIAA0586 ATP13A1 TIA1 IGHMBP2 BRMS1 ADORA2B MGAT3 STX5 VPS36 CLEC2D RPS9 RNF168 CLEC18C TNK2 ARHGAP33 SEC14L3 PYHIN1 MAN1B1 USP48 ARHGEF35 ASXL1 CHRNB2 PPP2CA PHKB NR4A2 PTK2 PABPC1L ROCK1 PILRB SLC44A1 SOAT2 SLC7A5 NFATC3 MAP4 DOK6 C1RL SCAF8 LRRC47 ITGB7 NANP VWCE PVRIG SERP2 UROS VPS37C CAMK4 TLR5 SCN3A INSC B3GNT5 RPS20 PYGB BRD7 INO80C STYX UBTF DPH7 XRCC1 KRTCAP2 IFNG PRICKLE1 NEK3 FNBP4 SLC67A2 ZNF800 RASA3 CDKN2D CHMP2B UBL3 CENPE KCNN3 LRRC43 SSNA1 CXCL9 RAB37 TSEN54 CCNYL1 SAMD9L PPP1R13B BTRC CD34 RNF220 APMAP TMT1B ZNF101 ZMAT5 WARS1 LAX1 CTSH NUSAP1 RNF145 GIMAP7 ENTPD5 ITSN2 TBC1D30 NBR1 TRMU PLAGL2 IFITM5 ERLIN1 AP1S1 ST3GAL6 EPC1 KEAP1 CHEK1 PRR14 MEIS3 ZNF443 TMCO1 ZNF532 SHE CNKSR1 ARPC1A CNPPD1 RAB34 ERBB3 SMIM29 WAC RAP1A EOGT NPTX2 PGAP3 KLF4 ACTR1A CCNE2 CHD4 NIT2 PGAM5 KDM2B SMAP2 C19orf38 ATG3 KLF7 TEK TBL3 WNK1 TRAF3 SPIRE1 PGF CCDC149 ATP1B2 ANKMY2 GHITM PBRM1 CD226 IRS1 KCNH3 SIRPB1 PGBD4 AKAP11 HMG20A

Column: 12967_2025_7353_MOESM1_ESM.xlsx-TABLE_S13-Table_S13_SMR_Analysis_Results_of_eQTLs_and_DR-BKG
Genes (685): CHEK1 ROM1 CCT8 TRADD ARL6IP5 NFKB1 FAM120A YES1 ARHGAP33 COMMD8 TBX6 ACTR3C PROS1 RPL13A FAM3C NOL3 EIF2AK1 CDC25A LRP1 SERP2 FXYD5 ERBB2 GYPC KPNA3 YY1AP1 PPP5C ZNF773 BCAT2 POU2AF1 ABCA2 MKRN3 C12orf60 THOC5 FRY MED31 DDX43 TIMM22 FSCN1 LTBP4 KRT36 SLC17A5 SERPINC1 TMTC4 TNFSF4 THEMIS RETREG1 ZFPM1 KLHL29 MAT2B PTP4A3 TSPAN9 MDM4 KLF7 SAR1B SOX8 SRGN FAM241A HPS5 TAF4 AFF1 C3orf38 UBTD2 DGKQ DCAF12 RDH11 COX10 CDK5R1 SPTBN5 CPSF2 AK9 TRABD2A CCDC59 BACH2 SELENOM CAMK4 ASB16 KLHL3 PKD2L2 PTPN13 BOD1 TUSC1 C19orf38 HCFC1R1 CNGA1 MBOAT4 MUC1 TRIM24 COPZ2 NEDD4L SNRPB2 HELZ ZKSCAN2 FERMT3 TSPO SPIRE1 RRP36 MGA DDX28 FBXO21 MED1 GIMAP7 CRYBG2 GPR65 LRFN2 CLIP2 P2RY12 PDGFA MSRB3 GCNT2 RCAN3 COA4 ATP5F1E RASSF4 COPA MCCC1 NUTM2D CRLF3 SEMA3A GPR20 WNK1 VPS37C PADI4 MEIS3 MYBL2 SLC27A4 LAT2 DNAH7 PGAP3 PICALM SP2 GTSF1L PEX1 GNAQ KDSR IPO4 SLC35A5 SLC29A1 SOCS6 SUGCT ZNF681 KBTBD11 SERPINF1 MBOAT7 UBE2L3 UBALD2 USP31 SNX19 EXOSC10 PDS5A MAN2A2 SAAL1 TIE1 CBR3 NFATC2 SERPINB6 ERBB3 PDAP1 CPT1A PALD1 CBFB COPE ZNF615 UNC45A ZNF853 TSNARE1 CXCL9 VTI1B GAS2 ZFP64 ID3 KNTC1 KIF3B KDM5A LAX1 GSDMB OTX1 CEP170 NIF3L1 RNF130 CENPW ASXL1 JMJD7 TAF6L ADAM29 DTX4 RAD23B KIAA0586 LRRCC1 KCTD9 ARGLU1 LINGO2 ZBTB3 CD70 UTP4 EXO5 HTRA2 AIFM3 TIGIT CAVIN2 ADIPOR1 THAP5 NAV2 RNF5 NDUFB7 BFAR DCPH1 SUPV3L1 PRICKLE1 OLAH EIF4EBP2 RBCK1 PSMD11 NFATC3 LCAT FNBP4 RBIS PAAF1 ANAPC15 WDR18 ADORA2B AKAP11 NEDD1 MYADM SIAH1 VCF1 CTBS KYAT3 NDUFB6 KIF2A CXCL10 ITGB7 SIDT1 METTL3 CCT6B ANKRD46 RELCH DRICH1 SH2B2 MAPK13 C5orf58 GIGYF1 DNAJB9 ADAM10 DEPDC7 GDF11 EPC1 FBXO7 MDFIC ZNF430 PNRC2 CDPF1 AGL TMEM167B RAE1 CDKAL1 VENTX RIMKLB ITGB1 SAMD9L VANGL1 IST1 U2AF1L4 TMUB2 SPECC1 OSCP1 PYROXD2 BLMH UCP2 REEP1 EFCAB5 TSEN34 TDRD9 RYR2 FAU CYP11A1 SMIM29 SALL4 DCXR RNMT ZNF655 IVNS1ABP SMDT1 LAPTM5 MTHFSD TTC19 SH3BP5L ERLIN1 RNF19A HSPA6 CHRFAM7A MAP2 ATP13A1 TRMU DUS2 BIN3 CLEC18C ZNF550 PCDH8 RMI2 ITLN2 PINK1 ARMH2 NR4A2 CCDC85A HROB CYTH1 SMIM19 NHSL3 GOSR1 CLDN10 NUTM2A TREM1 SLC23A2 ACAP1 GTPBP8 USF1 ADAM11 POLG PIBF1 ZGLP1 COPZ1 ARID5A BEST4 TLR1 F11R PPP6R3 KDM2B RANGRF RGS3 FCRLA OXR1 LRRFIP2 SRPK1 DBF4B RYBP USF2 ASB1 AANAT TIAM2 TAPT1 SPEN SLC39A10 RAP2B MYOF PLEKHG2 ANKLE2 NISCH RFFL TM9SF2 PTGR3 PRDM4 TM9SF4 ARFGEF1 MMP11 DNTT DOCK9 SRSF12 PHETA2 DTNB SNF8 ZNF70 NCR3LG1 CD2AP BTBD17 CA13 HNF1A LRCH3 MAP3K5 TGFBR2 DENND1C KDM4B ZWILCH GHITM CRISP2 CCDC170 NAA30 LPAR5 POLR1D RPL28 CCDC116 RFC2 TMED2 ZNF589 PLEKHG3 SLC2A11 RNF168 CD300E IRS1 HTRA3 YRDC EXD2 TM7SF2 ARL5B H2BC15 CDH2 SDAD1 SNRPD2 BECN1 ELOVL1 SPC24 ZSWIM7 PHF2 UBE2O CORIN SLC22A31 SLC36A1 PRKCE USP38 SSNA1 PAFAH1B2 PRADC1 MSR1 MRTFA COL6A2 EHMT2 SYCP2L SDHC B4GALT1 RPS8 ARPC1B KANSL3 SRM SLC20A2 SFXN1 NAGA ORMDL1 TMEM192 CEP76 TPRN VWCE CYSRT1 TMEM230 DENND4B CLEC2D MANEAL UGT2B11 NDUFB1 ORMDL3 AGMO VPS50 CCNE1 CFAP44 ST13 ZNF443 ATG3 DPEP3 KIF19 CNKSR1 NBPF4 AP2M1 KLRG1 DNAJB13 BLOC1S5 SOCS1 SIM2 CHST13 CD34 SLC10A7 KCNJ12 SLC33A1 KPTN CD247 MYCL ZFYVE26 PHF14 BZW1 LRRC20 ARHGAP32 RAB11FIP5 NFXL1 ALG3 BMF INSC MN1 CRACR2B NEO1 KLHL9 MTRR UGT2B28 PPP1R21 CHAF1A TCP11L1 GIT1 SUPT5H NFE2L1 RNF220 RBM27 AZI2 MRPL21 TRAF3 SLC25A23 TSNAXIP1 PPP2CA RABGGTB SUOX ZBTB39 POGLUT3 SLC25A28 GNS IRAK4 PSENEN SLC7A7 MRPL33 STOM LYPLA1 AJAP1 PLAGL1 ATP6V0A2 RCL1 CDH1 SDCCAG8 PLA2G4B HLCS SYNM TEX101 COG4 LIPC UBQLNL PMPCB C6orf47 WARS1 ACVR1 FRA10AC1 LNX2 SRRM5 SORT1 SIRPB1 TMED1 CCDC88B TNFRSF10A XPNPEP3 ASCC2 SYDE2 CDCA2 CFAP126 TSHZ1 C1orf122 SLC44A3 GPR183 NIPAL1 SLC29A2 UFSP1 SLC7A5 ALPK1 CR2 ARID2 TMED4 RPL22L1 TEC STK11IP RELT FAM53C GPX7 SAP30L IGHMBP2 CMTM3 IRF1 SPAG1 WNK2 FBXL20 C14orf93 SPPL3 ASCC3 WDR41 PNPLA1 KCNA6 IFNG PGAM5 KIF11 STK11 INPP5E DNAJC25 RXYLT1 IKBIP SHQ1 HENMT1 PARP9 ABHD15 CD69 CTNS LUC7L TRIQK NPL SF3B3 ZFAND3 ALS2 GNL3 DCAF8 AUTS2 GOLGA8R HMGCR CHKB PPARD ZMAT5 COBL LAMP3 CIB3 KCNJ11 LACTB CALCOCO1 GLG1 KCNMB3 C12orf43 GAN ASB7 NFATC4 MRPS10 KCTD6 BCL2 EIF2B1 KCTD11 BCAT1 SNX7 OAT GHRL SLC12A4 PUM1 BRSK1 CLEC4E STARD4 VAMP8 PWP1 CPSF4 GALNT4 TCTN2 KAT6A OLA1 TSTD1 INTS7 PKDREJ NBPF3 P2RY14 RSRC2 STX5 SIPA1 FASTKD1 YWHAH UBE2G1 EHMT1 CD3G RMDN3 LETM2 CCDC77 SPINK8 CLCN1 ZNF654 TBC1D2 TMEM38A GINS2 MTOR DOCK4 PM20D2 THBS1 NIFK COX15 USP47 CHD4 ST3GAL6 AKR1B1 SYNC KANSL2 INPP5B CENPE LSM12 CACNA2D3 DYRK4 ARRDC1 PBRM1 TFCP2 CD52 MCMBP SGK1 MANSC1 PPIL3 MTNAP1 ZNF100 MT1F TBC1D30 IKZF3 CHD7 SLC22A15 SRRT SLC33A2 EBPL MTF1

Column: 12967_2025_7353_MOESM1_ESM.xlsx-TABLE_S13-Unnamed_2
Genes (689): LCAT RABGGTB PKDREJ MRPS10 SLC7A7 LUC7L NFATC4 USP31 SLC33A1 PPP5C INPP5B TAF6L TM9SF4 NAA30 MEIS3 MYBL2 FSCN1 SELENOM MAT2B TBX6 CHAF1A TMEM230 FAM120A STK11IP PPARD SRRT CCDC59 VPS50 SDCCAG8 TIMM22 MN1 YRDC OXR1 INPP5E KIF19 ARFGEF1 MED1 FBXO7 ELOVL1 SLC12A4 COPE TREM1 PIBF1 EIF2AK1 CHRFAM7A KDM4B LNX2 CD34 ZNF589 SPECC1 PUM1 RDH11 SYCP2L MMP11 RSRC2 ST13 ERLIN1 EXO5 TCTN2 RNF168 RNF19A ERBB3 GNL3 B4GALT1 SAAL1 SORT1 SLC20A2 SPINK8 P2RY12 ZNF550 CNGA1 RBIS RNMT TRADD CYP11A1 PPIL3 AK9 IRF1 RPS8 SPIRE1 TAF4 PMPCB CYTH1 LAT2 PTGR3 HPS5 RASSF4 STOM RELCH LRFN2 H2BC15 PPP2CA RELT LINGO2 TIGIT AIFM3 CLEC2D ID3 DNAJB9 AUTS2 ZKSCAN2 OSCP1 GLG1 BACH2 SIPA1 USP47 TSHZ1 RYBP MYOF ZNF443 NCR3LG1 ATP13A1 SDAD1 BEST4 GOSR1 SNX7 TSNAXIP1 ACTR3C SLC2A11 CXCL10 TMEM192 ZNF70 RNF220 ADORA2B BCL2 GDF11 MAN2A2 NDUFB6 CCDC88B TEC FCRLA SNRPB2 TM7SF2 ARHGAP32 CD70 DUS2 LRRCC1 MAP3K5 CMTM3 ST3GAL6 VTI1B KIF3B PSENEN POLG SPTBN5 MANSC1 CLDN10 GIT1 ATG3 RAE1 ALPK1 TMED1 NR4A2 TFCP2 PDAP1 PEX1 SYDE2 KAT6A GNS TMEM38A THEMIS FERMT3 KDM2B SSNA1 KLHL9 POGLUT3 CDCA2 COPZ2 BIN3 MANEAL PALD1 ARID5A DCPH1 KIAA0586 TMUB2 GHITM MUC1 MTHFSD ZNF100 CRISP2 FRY SMIM29 OAT MRPL21 CLEC4E COMMD8 CD247 RFC2 PAAF1 VANGL1 CCT6B NUTM2D TRMU WNK2 RBCK1 ADAM29 FXYD5 ITGB1 ZBTB39 IVNS1ABP TPRN SLC29A2 TLR1 CD300E HENMT1 DCXR ABHD15 MTF1 PROS1 MKRN3 JMJD7 SF3B3 POLR1D SNX19 PSMD11 BLOC1S5 RMDN3 SUPT5H SH3BP5L ZNF773 CTBS STX5 NEO1 DNAJB13 INSC ITGB7 PHETA2 XPNPEP3 BCAT1 PTPN13 RPL13A KCTD9 UTP4 LPAR5 CA13 KYAT3 ASB7 CAVIN2 GHRL ACAP1 SLC33A2 PTP4A3 SOCS1 TTC19 TBC1D2 CHST13 AKAP11 NFE2L1 SDHC GCNT2 THAP5 OLA1 PINK1 ALG3 GYPC PM20D2 FBXL20 SERP2 RPL28 DTNB CD69 RPL22L1 USP38 ORMDL3 SUGCT CPT1A KIF2A KLHL29 AANAT YES1 NBPF3 STARD4 PADI4 ANKRD46 SERPINF1 ZNF853 SRM EBPL METTL3 DDX43 TDRD9 ADAM11 GPR65 ZFAND3 U2AF1L4 RYR2 TCP11L1 SLC10A7 PWP1 PDGFA EHMT2 VWCE EIF2B1 SPEN NAV2 AGMO CTNS CLEC18C RAD23B PGAM5 SMIM19 PPP1R21 TMED2 GTSF1L IST1 TSPAN9 ZBTB3 PMS2 HTRA3 KCNA6 SLC36A1 GIGYF1 HROB EXD2 AJAP1 C3orf38 KLRG1 IKZF3 GNAQ UBE2O GINS2 CBFB KIF11 VAMP8 ASB1 MSRB3 NEDD4L ZSWIM7 NIF3L1 KLHL3 CCDC116 SRSF12 PRKCE RNF130 SALL4 HMGCR COG4 SUOX SLC22A31 TIE1 PCDH8 TMTC4 SERPINB6 CCDC170 DGKQ IGHMBP2 MCMBP SRPK1 YWHAH SOX8 C1orf122 TBC1D30 KRT36 ARMH2 NIPAL1 KPTN ZGLP1 CHEK1 RRP36 SUPV3L1 FNBP4 RAP2B NFKB1 BMF CDH1 NBPF4 FAM53C MTRR TIAM2 DNAH7 NAGA UGT2B28 SOCS6 AKR1B1 CCNE1 CPSF4 CRLF3 GALNT4 SLC25A23 CAMK4 TSPO SLC35A5 CXCL9 RFFL MYCL ZNF681 KCNMB3 CHD4 COX10 CHD7 NFATC3 ANKLE2 LTBP4 SLC22A15 DNTT EIF4EBP2 MT1F DENND1C ABCA2 TUSC1 NHSL3 BCAT2 DOCK9 HSPA6 ITLN2 SAP30L PLA2G4B FAU VENTX VPS37C ZFP64 IKBIP UCP2 RANGRF TM9SF2 PYROXD2 NDUFB7 CR2 INTS7 PRDM4 TRAF3 KDSR KCTD6 MDFIC COPA SH2B2 KNTC1 LSM12 RCAN3 NPL C5orf58 COBL SNRPD2 SFXN1 PLEKHG3 PHF2 DPEP3 UBE2G1 C12orf60 PICALM BLMH MRTFA C14orf93 NOL3 FAM241A CDC25A CENPW GSDMB MTOR ARPC1B CCDC85A RNF5 NEDD1 ORMDL1 MAP2 GOLGA8R DTX4 MBOAT4 UGT2B11 SLC17A5 BRSK1 ARHGAP33 BTBD17 UNC45A CEP76 PAFAH1B2 AP2M1 KDM5A DCAF12 ARL6IP5 GPR183 CDH2 RGS3 PKD2L2 FASTKD1 SGK1 LRRC20 THOC5 GPX7 ATP6V0A2 BORCS8-MEF2B HELZ LRRFIP2 KCNJ12 TGFBR2 CDPF1 UFSP1 WDR41 UBALD2 ASB16 ZMAT5 LRCH3 ZNF615 SERPINC1 SPC24 CALCOCO1 TNFSF4 SLC29A1 ASCC2 AGL ROM1 C19orf38 MCCC1 REEP1 OTX1 BZW1 SMDT1 TMED4 KLF7 HTRA2 IRAK4 CBR3 BECN1 SLC39A10 DBF4B HCFC1R1 CRYBG2 OLAH SLC44A3 ERBB2 CDK5R1 DYRK4 CCT8 LYPLA1 PPP6R3 BFAR THBS1 IFNG PNRC2 CHKB DCAF8 FAM3C RAB11FIP5 WNK1 EHMT1 SIDT1 FRA10AC1 USF2 ZFPM1 KCNJ11 ANAPC15 SPAG1 HNF1A TEX101 CPSF2 NPIPB3 CD3G ASCC3 UBTD2 CFAP44 COPZ1 DNAJC25 NIFK ALS2 CACNA2D3 PNPLA1 MGA CORIN SNF8 NDUFB1 PLEKHG2 DOCK4 CRACR2B LACTB NUTM2A TRABD2A SIAH1 SRRM5 F11R CNKSR1 CLIP2 CFAP126 PRICKLE1 LAPTM5 PRADC1 LIPC TNFRSF10A CIB3 EPC1 CDKAL1 YY1AP1 MAPK13 ARGLU1 SIRPB1 RXYLT1 CEP170 AZI2 GTPBP8 C12orf43 ZNF654 MYADM KCTD11 ADAM10 ARID2 IRS1 SIM2 DEPDC7 PLAGL1 RMI2 SYNC NISCH CENPE MSR1 CD52 AFF1 WDR18 DRICH1 GIMAP7 TRIQK RIMKLB UBE2L3 CD2AP MBOAT7 TSEN34 COX15 SAMD9L BOD1 SRGN ZFYVE26 KBTBD11 RCL1 KPNA3 SHQ1 STK11 LRP1 PBRM1 ARL5B COL6A2 CYSRT1 FBXO21 EXOSC10 TSNARE1 SLC25A28 EFCAB5 SAR1B UBQLNL SEMA3A PDS5A GAS2 KANSL2 SYNM NFXL1 IPO4 POU2AF1 ADIPOR1 NFATC2 SLC27A4 SP2 P2RY14 MTNAP1 CCDC77 TRIM24 ATP5F1E RETREG1 PHF14 TSTD1 DENND4B LETM2 ARRDC1 ACVR1 COA4 MED31 GPR20 CYP2D7 LAX1 TMEM167B VCF1 HLCS DDX28 ZNF655 ASXL1 ZNF430 WARS1 SLC7A5 USF1 PGAP3 CLCN1 SLC23A2 LAMP3 C6orf47 TAPT1 ZWILCH RBM27 MDM4 GAN PARP9 KANSL3 MRPL33 SPPL3

Column: 12967_2025_7353_MOESM1_ESM.xlsx-TABLE_S14-Table_S14_SMR_Analysis_Results_of_eQTLs_and_DR-BKG-SEVERE; 12967_2025_7353_MOESM1_ESM.xlsx-TABLE_S14-Unnamed_2
Genes (652): CNOT8 CTCF CENPT PEX5 CWF19L1 LDLRAP1 TLNRD1 ATP5MG GNPDA2 CANX G0S2 DCLRE1C IL16 SRPK1 DHRS12 ZNF835 E2F4 SHARPIN CTSH SLC25A34 ZNF583 LRRFIP1 ALDH3A2 BRD3OS KLHL31 UTP20 KCNK6 CHMP1B UBE2J1 PEBP1 PSMB10 DDX59 MPO MTRR KL PDPR NUDCD2 PLCB2 SLC20A1 OLAH ING4 SLC43A2 C19orf38 PREB ATF7IP MVK OR6N1 WBP1 RAB8A SMPDL3B CD209 LRRC23 OAS1 PRADC1 INO80B UMAD1 MANEA TMCC1 THAP5 SELENBP1 SMUG1 ERP27 ACADSB SRSF4 SIGLEC9 ZNF311 SH3PXD2A MICAL2 CREB3 FGR PACS1 ZBTB14 ENPP2 SCAMP2 RPS19 PPIL3 NIF3L1 SNRPB GPAA1 ZNF470 PTPRA RNF25 CCDC30 FUCA1 SSC4D PREPL CNR2 COA4 TECPR1 HERPUD1 TUSC1 MRTFB KRTCAP3 MRPL50 GTF3C4 DOK1 NPTXR TMEM81 IL1RN APOBEC3C RGS7 TLR10 TAOK3 ID3 RAB40C RUVBL1 SMIM29 COQ5 ANO8 FZD8 PKHD1L1 FIBCD1 BTN2A1 BTBD6 PSAP FGF9 ST6GALNAC6 ST6GAL1 ISM1 GNAS CSRNP2 AUP1 SLC33A1 RTCA SRPRA UBE4A FES CLEC5A WDR35 DPH6 BMP1 RNF43 SHMT1 LYPLA2 ZMYND12 METTL16 OAS3 PEX39 RPP30 BHLHE40 TMBIM4 MDC1 PES1 KLF2 ODF2L RPS6KA1 ZNF667 KLHL11 RYK TXNL1 KY TCEANC2 ANKDD1B KRABD3 GPER1 PLEK LAMTOR2 LNX2 LTA4H CLEC18C METTL9 DCTD REEP5 LGALS9C ZDHHC11 IRF2BP2 CBFB RGPD1 PACS2 RNPS1 DFFB TEC PICK1 SCARA5 ELOB ATXN7L1 INSC MRM3 RNASEH1 CSTPP1 GINM1 MAP2K2 MAMSTR MYO15A LINGO2 CCDC191 TTLL12 PSMA6 CCNY P2RX7 UBALD2 RIMBP2 CLC CYBA CCDC186 MRPS26 FGFBP3 PTX4 FRRS1 CEP76 MAP3K13 CFAP57 EFCAB5 TMIE TSPOAP1 PDRG1 ANAPC13 ZRANB1 MYO1C AK1 SMARCC1 CBX6 AOAH TPM1 C16orf86 SLC23A3 CAD HOXA3 CAPRIN2 GBA2 BACH2 PAN3 GTPBP4 RFC4 CEP85L YIF1A SF3B3 MTCH1 WIPI1 TRADD MYOF LARP7 NUMA1 MTRFR MRAS TMEM200A CPNE8 GAN SLC1A5 SNX17 LBX2 NDN PRF1 MUC4 TMEM156 MACF1 APAF1 POLI KCNAB2 P4HTM N4BP1 LAPTM4A PKD1L1 H2BC15 TDRD6 LOX GCA RLF CLYBL TEX9 CDCA7 MRPL13 VAT1 C12orf42 BLOC1S2 WDR6 IL2RA PEX12 TMEM242 MERTK ANKZF1 EIF2S2 SNED1 TTC31 NKAPL NELFA ARIH2 OSBP INTS12 SNX5 SAMTOR YIF1B LIPT2 ZNF839 CCDC15 DYNC1H1 LRRFIP2 KCNMB1 SLC25A35 MYL6B EIF2B4 COL6A1 SEC61A2 SOX8 BRF1 CEP63 CDC42 NCR3LG1 PCDH1 PEAK3 NTNG2 CORO6 BCS1L MYL9 PLVAP PTGDR2 PGM2 NPAS2 CYB561 DYNLT2B BBLN HELZ SSH2 CENPE CEBPE CCNI CDKN1C CARHSP1 GPR183 ZNF362 ZBTB40 OTULIN GFOD2 PHKB PPCDC KLC2 FADS3 NUP85 SLC5A6 IGFBP6 KLHL30 CD302 BRCA1 HOXA5 F2RL1 MGP TEX14 LYSMD2 CCDC3 YWHAB COL17A1 ELOA EPC1 RGP1 TUBD1 CBR1 KLHL29 SLC5A11 NSFL1C FEM1C RFT1 EGLN3 THEM5 RAB5IF CD248 NT5C3B RNF130 MPPE1 CHEK1 ZFP64 PRKCQ ERBB3 CASP8AP2 TMTC3 PABIR1 STX16 FAM193B FAM89A ANKDD1A SLC45A1 SKAP2 ZNF71 ATP9A KLF11 ZZZ3 C1orf52 PPM1G MARCHF1 THOC5 ECHS1 MSTO1 CIZ1 LRRN3 PHLPP2 RPL31 PRXL2A CKM SLC1A7 BYSL ATXN1 TLR5 MRPL42 LAMTOR5 THEMIS2 RRAD SNX1 MED6 PPP2R5D MFSD2A DOCK9 THRA MMP17 TNFRSF10A UBXN4 SUMO2 ORMDL2 CCDC157 PLXNA2 CLEC18A DLEC1 RAB30 VMP1 SERF2 RFXAP SLC67A2 CTNS RAP1GAP2 LMNA MYSM1 HMGCL GFM2 ALG12 SPSB2 ZNF827 RBM26 PPT1 MAU2 PHF10 ARHGEF39 FBXO21 ANKRD6 PABPC4 RGS12 NRGN NR1D1 TMED1 ZDHHC1 CUL7 INO80E ATP6V0D1 UGT2B17 SYNGR2 DNAJC25 COPZ2 PCMT1 OSCP1 BIRC5 GALE PRSS23 TPI1 DTX2 TNFRSF19 MCUB ZNF142 CABLES2 PDXP SIGLEC7 HOXA1 NRIP1 SEC22C HTRA3 MARK4 USP34 MAP3K9 LRRCC1 MRPS22 MTMR2 WDR97 COQ10B SMYD3 ATOX1 SLAMF8 PWWP2A KCTD7 TANC2 COLQ UQCR10 MBOAT2 KLK14 KLRD1 STARD3 PAK2 KHDC4 STT3B KIR3DL1 JKAMP ZNF175 E2F5 ATG3 GPSM2 KRT18 ERI1 NAGPA SLC3A2 CEP70 ASPNAT TM7SF3 ZFP28 EIF4EBP2 DNAJC27 NFKBIA IFTAP RFC1 PGAM5 PLPP2 ACLY ACAP2 TPPP3 MAN2A2 HMBOX1 R3HCC1L ARMC7 LCN2 IPO7 RANGRF RHPN1 C8orf33 WDR19 P3H4 ZNF513 MRPL53 PTPN7 RHOT2 TM4SF19 PIGT TSHZ2 CYC1 CIMAP2 NT5DC4 EIF3K NTNG1 TIMM22 TTLL9 SERP2 CCDC88A TMEM106A PCED1A EIF4A2 EDC4 MED30 HAPSTR1 MAP3K10 INPP4B MBTPS1 NUP43 TTC9 EPHB1 GOLGA4 DCLRE1B CKAP2 SKAP1 C1QTNF6 TMTC1 CDK15 STAM PODXL SUOX TMEM121 ALS2 AFG3L2 CNPPD1 WDR83OS KCNN3 ZNF677 AGTPBP1 HLA-F PROS1 DYTN YPEL3 UXS1 ENY2 HTATIP2 PRKD2 PLA2G12A HOXA2 PPP1R1B EMC9 ACADS SPIB SMPD1 PPP4C AHR H4C8 DHPS SLC20A2 JPT1 MED8 CEP192 MOGS HSD17B13 CHPF2 C17orf75 NFAM1 WASHC2A HS3ST3B1 HNRNPLL MANBA GTF2A2 RAB25 EOGT RTN4IP1 CDC16 NUP160 C6orf47 MTMR3 CASP9 NSA2 TCF3 TMEM50B CINP SHKBP1 ZNF302 MGME1 TMEM120B ACY3 TIE1 PRKCE IL10RA KRT79 CEP89 VPS36 OTUB2 ZNF853 USP7 NSMCE3 TEDC1 PRSS16 RPS26 ACCS MAF1 BTD ZDHHC3 JAM3 ARGLU1 NBR1 EHMT2 PITPNA CLEC3B ATP13A1 BKGD PTPN22 CEP104 TMEM258 EMID1 KATNA1 DHDDS CNIH2 SUGT1 PKN3 NT5C AGRP COL1A1

Column: 12967_2025_7353_MOESM1_ESM.xlsx-TABLE_S15-Table_S15_SMR_Analysis_Results_of_eQTLs_and_DR-NAS
Genes (647): ZNF700 COPA G6PC3 BUD31 NT5DC3 DECR2 HOXA1 ZNF100 ZNF141 EEPD1 MBOAT1 STAT5B STX5 ZNF682 ETV7 ALPK2 ATF3 FOSL2 PDE6B RALGAPA2 TYK2 SNF8 IL2RB C6orf47 IFNAR1 PNN HRAS SLC25A42 UBIAD1 SLC35H1 TMEM87A GLCE IMPDH1 UGT2B28 ASCC2 SKP1 ZNF692 FGF17 NPIPA1 ATP8A1 CLEC16A HOXA5 GBA2 RSPRY1 SLC45A3 CAPN8 OGFOD1 HABP4 SURF1 LEMD2 UBE2L3 CNKSR3 HROB RNF220 ZNF154 TMBIM6 MGST2 SLC19A2 PPIP5K2 SLC1A5 DPEP3 ZNF430 NAPG MT2A DYNC1H1 ZC3H14 PLXNA2 DAGLB DCPH1 RAD23A STN1 TAX1BP1 PM20D1 ZNF431 CEP15 PBX3 SRPRA SFRP2 PI4KA RUBCN UGT2B11 FAM221A TMEM230 RNF19A FAM193A KRT81 H2BC15 EPHB4 PILRB MAP4 RRP36 AUH SEPSECS PDZK1IP1 FLYWCH2 GATD3 SLCO4C1 WFS1 CCDC92 ITPKB GAPDH WDR83 INSC RPP25L PLPP3 TXNDC17 STING1 B4GALT1 TUBGCP2 POLR1H WDR3 KRT23 NIPAL2 UQCRQ PROCA1 GCAT HMG20A KMT5A FAM222B DNAJB9 UNC93B1 HACE1 IL27 CZIB DCAF11 TBP METTL25 CUL9 TMPRSS6 IDUA KDM7A TMEM63A MT3 TRPV4 PPP2R5D ATPAF1 CNTRL SLC23A2 FOLR3 EHMT2 SLC44A1 VENTX NFIA FSCN1 MACROD2 SRFBP1 NUP50 ECHS1 SH3PXD2A SH3TC1 RGP1 AFF3 LYPLAL1 SMDT1 MDC1 ZFP64 KRT73 KRT74 TIGIT MAP7D1 UHRF2 UBQLNL FHOD3 NARS2 ZNF443 PRTFDC1 UGDH HNRNPH3 RMI2 DNAJC1 TRIM17 C5 DBT TRIM24 SLC4A5 SIGLEC6 ERCC2 COPZ2 IER3IP1 UBXN10 CCNT1 RUNDC3A PPP4R1 DCTN1 BRD9 TMUB2 EPN2 NEK8 ZNHIT6 ZSCAN25 CREB3 PLA2G2C SEPTIN5 PTK7 ACD EBF4 BLVRA KRT72 ZBTB35 RPS8 PAFAH1B1 GPS1 CCNE2 RASIP1 KIAA0753 SYN2 SRM AXIN2 SFSWAP UGP2 LPCAT4 FAR1 CPM NINL CCDC59 BNIP3L PRKAB1 ZFAND3 IL15 TRADD FTH1 BRPF1 CCDC116 FBXO34 GIN1 PHF24 ZNF763 CATSPER1 SNX18 RPE NID2 MYO10 BACH2 INSL3 ISM1 NRBP1 COX15 MINDY2 CRLF3 CLEC18A KAZN AFAP1L2 C4orf36 NPM2 CNGA4 P3H4 GCM1 PODXL2 AKAP11 XYLT2 APOBR NIF3L1 SAMD9L CTLA4 TLCD1 BPNT1 RAPSN SNX8 FAM120A SIGLEC11 C1QTNF4 PPIL3 PLAGL1 RNF139 ADCY4 APCDD1 OAS3 NKTR RDH11 PTPMT1 CALHM1 APOA2 TK2 GPLD1 CACNG8 KIAA0586 ANAPC16 SLC5A6 SLC25A28 MEFV SLC1A7 CD3G ABTB1 THAP3 TAPT1 C12orf42 STEAP4 MRPL33 MSRB3 PRKCI TAF6L SLC12A4 DMTN KLRG1 ALDH5A1 ELP6 SLC25A27 ARMC2 WAC THEMIS ADCY6 TRIM7 SPINK8 TOMM22 ZFYVE26 KCNA3 TNFRSF14 BTN2A1 MDFIC CEP76 ANKMY2 AGAP3 SLC67A1 GAMT RNF11 SLC8A3 KCNIP2 DEK NSF IGFBP3 KLHL6 UBXN4 POLR1C ATF1 CTSH DAPK2 GSDMD TMEM44 DUSP13B CDC25A NSUN3 CMKLR1 SUN2 EPS15L1 MAP3K8 KLF2 PLXNB1 PACS1 APOBEC2 SLC7A9 LNPEP PAX6 CTIF DET1 CENPE MED30 HOXA3 RREB1 TP53INP1 ANXA2R ZNF511 CCT8 IER5 CD83 INPP5B NAGA RET DNTT INTS8 ASGR1 PRSS22 ATG3 TIMM17A PICK1 HECA MOK DUS2 RPS6KL1 ZZEF1 SPG21 FBXW9 KRTCAP2 KIZ PLAA KCNH3 PRSS35 BOLA3 SRI COL15A1 CERS5 PHLDA2 RAB34 PAPLN UCP3 NPPA DLG1 ERBB3 NOC3L MTF1 PMAIP1 NTN5 PGAM5 SLC60A2 OAS1 TMEM9 SPTY2D1 ACBD3 GPR65 CD69 FCHSD1 MCHR1 SLC25A23 KBTBD2 POLI SLC25A26 PGM2L1 PADI4 SULT1B1 ANKRD27 PHETA2 CHRNB1 THBS3 SRP9 DEPTOR CXCL5 ETS2 ACTR3C C9orf72 CDK5R1 SMCHD1 ARRDC3 APAF1 PAM16 GALNT6 MED21 TRMT11 TRMT1L MRPL47 RASA3 ANKFY1 SFXN1 COL6A2 RAD21 MEOX1 ACADM SCN3A VDAC2 SLC25A39 HMCES SF3B3 EPC1 ZNF93 LGALSL SPTLC3 BLTP1 ZBTB44 SELENOK JOSD1 ZBTB3 TEX101 BANF1 LMLN TPPP MAP1B BLMH CDKAL1 MCPH1 SRSF3 GTF2B SMIM24 NOXA1 TBK1 WDR20 ATOSB NECTIN3 PELI1 SIPA1 SBF1 HERC1 CCDC149 NOL3 CTDSP1 USP13 ADRB2 ZNF554 CRIM1 DGKQ SELENOW MYD88 BAP1 SPSB1 ZMYM4 GNAZ MCOLN3 ITGA4 ISCA1 SPAG7 SCRN2 CD48 CYP2D6 SEMA4B TCF25 PINK1 PROX2 RNF2 POGLUT1 DNAAF9 KCNJ12 TEX9 MINAR1 THAP5 MYO9B CYP26B1 PSMA6 YWHAZ CUL7 ZNF672 UCK1 BATF3 OLA1 RERE ELMO3 BROX PGF CAPNS2 PDE4A SLC7A5 DNAH2 UBE2I VASH1 SLC11A1 UBTF SENP6 SHROOM1 GDF11 SPPL3 DZIP3 CD2 TIMMDC1 HSPE1 SRPK1 FBXO36 MMEL1 ALG10 DEXI VPS35L TPSAB1 ZBTB34 ACTR8 SPATA33 TUT7 CLEC2D RIPOR1 CHMP7 RAB3GAP2 TSSK4 ZNF85 MANEAL CLEC18C CHST12 RCAN3 ABHD11 POU2F1 RUFY2 HMGCR MRTO4 SPPL2B ABHD15 SNTA1 DNMT3A NTPCR MRPS30 DSC1 NIT2 CPSF4 NQO2 VPS28 TONSL TMEM259 WRNIP1 EFCAB14 SNX4 NCSTN IPO4 SMIM29 CDC37 CBFB INTS11 KYAT3 ACYP2 SPACA6 MTFMT ST3GAL6 DDX17 CORO7 ZDHHC11B LTBP2 TMCC1 CAND1 FNBP4 C1orf122 GIMAP7 ZSWIM4 STXBP5 ERMAP SEC22C PIK3CD TTC34 NME6 KDM3B PKD2L1 RPS6KA4 BEST4 INTS3 TMEM169 DNAI3 MYBPC3 KLHDC3 ASB16 CADM1 CDH4 ZNF503 SLC35E1 CMSS1 EIF2AK1 CCDC170 DCAF8 GPR27 NDEL1 ZMAT5 ANAPC15 CAMK4 HAS1 TSGA10IP TEK ATP8B4 POLR2A NIM1K NPIPA5 TMEM86B RABGAP1L WDR75 CAPN3 KLHL12 RPL21 VPS50 ZNF143 SLC4A2 CHFR ABHD1 NGDN CENPW EFCAB5 EPHA4 NEIL2 AQP9 USF1
